Gene lists read by software from the paper's tables and supplementary files (Rummagene). Names were converted to human gene symbols, whatever the organism studied; row order is not kept.

Genes (10): ALK, BRAF, EGFR, ERBB2, KRAS, MET, NRAS, PIK3CA, RET, ROS1
Column: Table_1.docx-2-Gene
Caption: panels and subjected to next-generation sequencing (NGS) following manufacturer’s protocols ( Table 1 and **Supplementary Table 1**)  Click here for additional data file

Paper: PMC8076749
